Paper: PMC12781470 (part 5 of 5)
Gene lists read by software from the paper's tables and supplementary files (Rummagene). Names were converted to human gene symbols, whatever the organism studied; row order is not kept.

Column: 13046_2025_3578_MOESM4_ESM.xlsx-Table_S6-Wong_PRAD_cribriform_c13_SMC
Genes (182): A2M, ACTA2, ACTN4, ADAMTS1, ADIRF, ALDOA, ANXA6, ARID5B, ATF3, BCAM, BGN, BTG2, C1QTNF1, C1S, CALD1, CALM2, CAV1, CAV2, CAVIN1, CAVIN3, CD151, CD59, CD63, CD81, CDKN1A, CEBPB, CEBPD, CLMN, CNN3, COL14A1, COL18A1, COL1A1, COL1A2, COL4A2, COL6A1, COL6A2, COX4I2, COX7A1, COXFA4L2, CPE, CRIP1, CRIP2, CRISPLD2, CRTAP, CRYAB, CSRP2, CST3, CYB5R3, DBNDD2, DSTN, ECRG4, EDNRA, EFHD1, EGR1, EHD2, EPAS1, EPHX1, EPS8, ESAM, FILIP1L, FLNA, FOS, FOSB, FRZB, FXYD1, FXYD6, GADD45B, GAS6, GEM, GGT5, GJA4, GPX3, GSN, GUCY1A1, GUCY1B1, HCFC1R1, HES4, HIGD1B, ID3, IFITM1, IFITM2, IFITM3, IGFBP2, IGFBP4, IGFBP5, IGFBP6, IGFBP7, ILK, ISYNA1, ITGB1, JAG1, JUN, JUNB, KLF9, LAPTM4A, LBH, LGALS1, LGALS3BP, LGI4, LHFPL6, MAP1B, MAP3K20, MAT2A, MCAM, MFGE8, MGLL, MGP, MGST3, MT1A, MT1E, MT1M, MT2A, MTHFD2, MUSTN1, MYC, MYH11, MYL6, MYL9, MYLK, MYO1B, NBL1, NDRG2, NOTCH3, NR2F2, NR4A1, PALLD, PCOLCE, PDGFRB, PHLDA1, PKIG, PLAC9, PLPP3, PMP22, PPP1R12A, PPP1R14A, PTK2, PTMS, PTP4A3, RARRES2, RASD1, RASL11A, RBPMS, RCAN2, RERG, RGS5, RHOB, RTL8C, S100A4, S100A6, SELENOM, SELENOW, SEPTIN7, SERPING1, SH3BGRL, SLIT3, SMIM3, SOCS3, SOD3, SORBS3, SPARC, SPARCL1, STEAP4, STOM, SYNPO2, TAGLN, TCEAL4, TGFB1I1, THY1, TIMP1, TIMP3, TINAGL1, TNS1, TPM1, TPM2, TPM4, TSC22D1, TUBA1A, UBA2, VIM, ZEB2, ZFP36, ZFP36L1

Column: 13046_2025_3578_MOESM4_ESM.xlsx-Table_S6-Wong_PRAD_cribriform_c13_SMC_CA_UP
Genes (45): AGT, AHCY, APRT, BCAM, C1QTNF1, CREM, CTSB, CYP1B1, DCXR, DHRS7, GPR4, GPRC5C, HLA-DPB1, HOPX, HSPB8, KLK3, LAMA3, LBH, MOB2, MSMB, MT-ATP8, MT-CO2, MT-CO3, MUSTN1, MYH11, NET1, NME1, ODC1, PCP4, PDK4, PHLDA1, PHLDA2, PTP4A3, RDH11, RGCC, RPLP0, RPS2, SERPINF1, SLC25A4, SLC25A6, SSR3, TESC, TMEM38B, TSPAN12, ZYX

Column: 13046_2025_3578_MOESM4_ESM.xlsx-Table_S6-Wong_PRAD_cribriform_c20_F0_fibro
Genes (67): ACTA2, ANXA1, APOD, ARID5B, ARPC1B, BGN, CCN2, CDH11, COL18A1, COL4A1, COL4A2, COL8A1, CTSB, CYP1B1, DIO2, FHL2, FLNA, FN1, FSTL1, HLA-B, IFITM1, IGFBP2, IGFBP4, IGFBP5, ISLR, LIMA1, LRP1, MOXD1, MT-CO1, MT-CYB, MT-ND2, MT-ND5, MXRA7, MXRA8, MYL9, NBL1, OAF, PAM, PAMR1, PDLIM4, PDLIM5, PDLIM7, PERP, PFN1, PKM, PRRX1, RAMP1, RARRES1, RPS2, S100A11, S100A13, S100A6, SERPINE1, SFRP4, SH3BGRL3, SPON2, TAGLN, TCF4, TGFB1, TGM2, TIMP1, TIMP2, TMSB10, TNFRSF12A, TPM1, TPM2, YBX3

Column: 13046_2025_3578_MOESM4_ESM.xlsx-Table_S6-Wong_PRAD_cribriform_c20_F1_fibro
Genes (95): A2M, ANTXR2, APOE, AR, ASH1L, BMP5, C7, CCDC80, CD81, CFD, CGNL1, CHPF, CHRDL1, COL14A1, COL1A1, COL1A2, COL6A1, COL6A2, CXCL13, DNAJC1, DPT, EDIL3, EFEMP1, EPHA3, EPHA7, FBLN1, FBLN2, FXYD1, FXYD6, G0S2, GNAS, GOLGB1, GPM6B, GSTM1, GSTM2, GSTM3, GSTM5, HSPB6, HTATSF1, IER5L, IGF1, IGF2, ITM2A, LTBP4, LUM, MAP1B, MARCKS, MATN2, MDK, MFAP4, MKX, MMP23B, MYLK, NELL2, NFIX, NRK, OGN, OSBPL9, PAGE4, PAK1, PCDH9, PLAC9, PLPP1, PLPP3, PLXDC2, PMEPA1, PRKAR2B, PTEN, PTN, QSOX1, RAMP2, RGS2, RND3, RPRM, RRBP1, SCARB2, SCN7A, SELENOP, SEMA3E, SEPTIN7, SERPINA3, SERPINF1, SERPING1, SMARCA1, SMOC1, SNRPN, SOX4, SPARCL1, SPOCK3, TCF12, TCF21, TMEM100, TRPS1, ZEB2, ZFP36L1

Column: 13046_2025_3578_MOESM4_ESM.xlsx-Table_S6-Wong_PRAD_cribriform_c20_F2_fibro
Genes (140): AMD1, ANKRD37, ARL4D, ARL6IP1, ARMCX2, ATF3, BAG3, BCAS2, BRD2, BTG1, BTG2, CACYBP, CCNL1, CCT4, CDKN1A, CHORDC1, CLK1, CREM, CSRNP1, CYCS, DDIT3, DDIT4, DNAJA1, DNAJB1, DNAJB4, DNAJB6, DUSP1, DYNLL1, EGR1, EGR2, EIF1, EIF4A1, EIF4A2, EIF4A3, ELL2, ERRFI1, FOS, FOSB, FSCN1, FTL, GADD45B, GEM, GLA, GTF2B, H2AX, H2AZ1, H3-3B, HERPUD1, HLA-E, HNRNPA0, HSP90AA1, HSP90AB1, HSPA1A, HSPA1B, HSPA5, HSPA8, HSPB1, HSPB8, HSPD1, HSPE1, HSPH1, ICAM1, ID1, ID2, ID3, IER2, IFRD1, IGF1, IRF1, ISL1, JMJD6, JUN, JUNB, KLF2, KLF4, MAFF, MAP1LC3B, MARCKSL1, MAT2A, MCL1, MORF4L2, MRPL18, MT1M, NAMPT, NFKBIA, NFKBIZ, NOP58, NPM1, NR4A1, NR4A2, OSER1, PAGE4, PCBP1, PCBP2, PHLDA1, PLK2, PNRC1, PPP1R15A, PTGES3, RASL11A, RGS2, RHOB, RPL22L1, SAP18, SAT1, SELENOK, SERPINH1, SERTAD1, SERTAD3, SLC25A33, SLC3A2, SNAI1, SOCS1, SOCS3, SQSTM1, SRSF3, SRSF7, TCEAL7, TCEAL9, TCP1, TOB1, TRA2B, TSC22D1, TSC22D3, TSPYL2, TUBA1A, TUBB2A, TUBB4B, UAP1, UBB, UBC, WSB1, XBP1, ZBTB16, ZC3H12A, ZC3HAV1, ZFAND2A, ZFAND5, ZFP36, ZNF331

Column: 13046_2025_3578_MOESM4_ESM.xlsx-Table_S6-Wong_PRAD_cribriform_c20_F3_fibro
Genes (45): ABCA8, ACP5, ADI1, ANXA2, ANXA5, ARPC3, BEX3, CAV1, CCN1, CCN2, CIAO2B, COCH, CTSH, CTSK, DCN, FOXF1, GAS6, GET3, GSTM1, HLA-C, IGFBP2, IGFBP7, ISLR, LGALS1, LGALS3BP, MICOS10, MSMB, MT-ATP8, MT-ND4L, MYL12B, NBPF14, NLRP1, PARK7, PLA1A, PLAAT4, PPIB, RO60, SDC2, SEPTIN11, SEPTIN7, SFRP1, TCN2, TLE5, TMEM59, ZBTB20

Column: 13046_2025_3578_MOESM4_ESM.xlsx-Table_S6-Wong_PRAD_cribriform_c20_fibroblast
Genes (281): A2M, ABCA8, ACTA2, ACTN1, ADAMTS1, ADD3, AEBP1, AKAP12, ALDH1A1, ALDH1A3, ANXA5, AOPEP, APCDD1, APOD, ATRAID, BDH2, BEX3, BGN, BSG, BST2, BTG2, C1R, C1S, C7, CALD1, CALU, CAMK2N1, CAVIN1, CAVIN3, CCDC80, CCN1, CCN2, CD248, CD302, CD63, CD81, CD99, CEBPB, CEBPD, CERCAM, CFD, CFH, CHPF, CLEC11A, CLIC4, CNN3, COL14A1, COL15A1, COL18A1, COL1A1, COL1A2, COL3A1, COL4A2, COL6A1, COL6A2, COL6A3, COL8A1, COX7A1, CPED1, CPQ, CRISPLD2, CRTAP, CRYAB, CSRP1, CST3, CTSB, CTSF, CTSK, CTSL, CXCL12, CYB5R3, CYBRD1, CYGB, CYP1B1, DCN, DDIT3, DDR2, DIO2, DKK3, DNAJB4, DNAJC1, DPT, DST, ECM1, EDNRA, EFEMP1, EFEMP2, EGR1, EID1, ELN, EMILIN1, EPHA3, EPHX1, F10, FAM114A1, FBLN1, FBLN2, FBLN5, FCGRT, FGF7, FGFR1, FHL2, FKBP10, FMOD, FN1, FOS, FOSB, FOXF1, FSTL1, FXYD1, FXYD6, GAS6, GEM, GGT5, GLT8D2, GPM6B, GRINA, GSN, GSTM2, GSTM3, GSTM5, GSTP1, HES1, HSD11B1, HSPB6, HTRA1, ID1, ID3, IER2, IER3, IFITM3, IGF1, IGFBP2, IGFBP4, IGFBP5, IGFBP6, IGFBP7, ISL1, ISLR, ITGB1, ITM2B, ITM2C, JUN, JUNB, KANK2, KLF10, KLF4, KLF9, LAMB2, LAPTM4A, LGALS1, LGALS3, LGALS3BP, LHFPL6, LMO4, LRP1, LRPAP1, LTBP1, LTBP3, LTBP4, LUM, MAP1B, MATN2, MDK, MEIS2, MFAP2, MFAP4, MFGE8, MGP, MGST1, MKX, MMP14, MMP2, MMP23B, MOXD1, MT2A, MXRA7, MXRA8, MYL9, MYLK, NBL1, NDN, NDRG2, NENF, NFIA, NFIC, NFIX, NR2F1, NR2F2, NR4A1, NUCKS1, OLFML3, PAGE4, PALLD, PAM, PAMR1, PARVA, PCOLCE, PDGFRA, PDGFRB, PDLIM7, PEMT, PGRMC1, PHLDA1, PID1, PKIG, PLAC9, PLD3, PLEKHA5, PLPP3, PLTP, PLXDC2, PMP22, PODN, PPIC, PRELP, PRNP, PRRX1, PSAP, PTGDS, PTN, QSOX1, RAB34, RARRES1, RARRES2, RASD1, RBBP7, RCN1, RCN3, RHOB, RHOBTB3, RNASE4, RND3, RORB, RTL8C, S100A13, S100A6, SCN7A, SDC2, SELENOM, SELENOP, SEPTIN11, SERPINE1, SERPINF1, SERPING1, SERPINH1, SFRP1, SFRP2, SMIM3, SOD3, SPARC, SPARCL1, SPOCK3, SPTBN1, SRPX, SSPN, SYNE1, TAGLN, TCEAL4, TCF21, TENT5A, TFPI, TGFB1I1, THBS1, TIMP1, TIMP2, TIMP3, TMEM98, TPM1, TPM2, TPM4, TPST1, TSPAN3, TSPAN4, TUBA1A, UACA, VCAN, VIM, VKORC1, ZBTB20, ZFP36L1

Column: 13046_2025_3578_MOESM4_ESM.xlsx-Table_S6-Wong_PRAD_cribriform_c20_Fibro_CA_UP
Genes (230): ABCA8, ACP5, ACTA2, ADGRD1, ADM, AKR7A2, ANXA1, ANXA11, APOD, ARHGAP18, ARID5B, ARPC1B, ASPN, ATXN2L, BAG1, BAX, BCL2L1, BCL3, BLOC1S2, BMP7, C1QTNF4, CARHSP1, CAV1, CAVIN1, CBLB, CCL2, CCN2, CD248, CDC42EP1, CDH11, CEBPD, CISD1, CITED2, CNN2, COL18A1, COL4A2, CPNE2, CPZ, CRIP1, CRIP2, CTHRC1, CTSB, CTSK, CXCL16, CYP1B1, DAB2, DAPK3, DBNDD2, DIO2, DTD1, DUSP5, EIF5A, ENC1, ENG, F2R, FAM20C, FAP, FBXO32, FHL2, FHL3, FKBP11, FOXP1, FSTL1, FSTL3, GAPDH, GFPT2, GLIPR1, GLRX, GMDS, GNG11, GPC1, GPNMB, HEBP2, HIF1A, HLA-B, HM13, IER3, IFI16, IFITM1, IGFBP2, IGFBP4, IGFBP5, IL32, ISLR, KLF5, KLF6, KLK3, LDHA, LHFPL6, LIMA1, LRRFIP1, LRRN4CL, MBP, MGP, MIF, MLF1, MMP19, MOXD1, MRAS, MRGPRF, MSMB, MT-CO2, MT-CYB, MT-ND2, MT-ND5, MVP, MXRA8, MYADM, MYDGF, MYL9, MZT2A, NBL1, NCOA7, NECTIN2, NINJ1, NNMT, NOVA1, NREP, OAF, OLFML2B, P4HA2, P4HB, PAM, PAMR1, PCSK7, PDGFRL, PDLIM2, PDLIM4, PDLIM5, PDLIM7, PEMT, PER2, PERP, PHLDA2, PIM1, PIM3, PKIG, PKM, PLA1A, PLAUR, PLPP5, PLXDC1, POLR2I, PPP1R14B, PRELP, PROS1, PRRX1, PRRX2, PTBP3, PXDC1, RAB31, RAMP1, RARRES1, RDH10, RELA, RELB, RGS10, RNASET2, RPP21, RPS2, S100A10, S100A11, S100A13, S100A16, SDC4, SEC11C, SERPINE1, SERPINE2, SF3B4, SFRP1, SFRP4, SGCE, SGIP1, SH3BGRL3, SH3BP5, SIGIRR, SIX1, SLC25A37, SMARCB1, SMOC2, SPATC1L, SPON2, SPRY1, SRM, SRPX2, SSR3, STEAP1, STING1, STRA6, SULF1, SYNGR2, TAGLN, TCEA3, TCF4, TGFB1, TGIF1, TGM2, THBS1, THBS2, TIMM50, TIMP1, TMEM204, TNC, TNFAIP3, TNFRSF12A, TNFSF10, TPBG, TPM1, TPM2, TRIB1, TRIM47, TRIP10, TSKU, TSPO, TUBA1B, TUBA1C, TUBB2A, TUBB4B, TUBB6, TXN, UGCG, VCAM1, VIM, VOPP1, VPS51, WFDC1, YBX3, ZBTB7A, ZDHHC9, ZYX

Column: 13046_2025_3578_MOESM4_ESM.xlsx-Table_S6-Chen22_prostate_Fib1_ECMFibroblasts
Genes (102): ABI3BP, ADH1B, AEBP1, APOD, APOE, ASPN, BEX3, BGN, C1QTNF3, C1R, C1S, C3, C7, CAVIN3, CCDC80, CFD, CFH, CILP, CLEC11A, COL14A1, COL1A1, COL1A2, COL3A1, COL5A1, COL5A2, COL6A1, COL6A2, COL6A3, CRIP1, CST3, CTHRC1, CTSK, CXCL12, CXCL14, CYBRD1, DCN, DPT, EFEMP1, ELN, ELOB, FBLN1, FBLN2, FBLN5, FBN1, FSTL1, FXYD1, GPNMB, GSN, HTRA1, IGF1, IGFBP4, IGFBP6, ITM2A, LAPTM4A, LGALS1, LHFPL6, LRP1, LTBP4, LUM, MATN2, MFAP4, MFAP5, MGP, MMP2, MMP23B, MXRA8, OAF, OGN, OLFML3, PCOLCE, PCOLCE2, PI16, PLAC9, PMP22, PPIC, PTN, RACK1, S100A10, S100A13, S100A4, S100A6, SELENOF, SELENOP, SERPINE2, SERPINF1, SERPING1, SFRP1, SFRP2, SFRP4, SOD3, SPARC, SPON2, SRPX, TCEAL9, THY1, TIMP1, TIMP2, TIMP3, TNFAIP6, TNXB, VCAN, VIM

Column: 13046_2025_3578_MOESM4_ESM.xlsx-Table_S6-Chen22_prostate_Fib2_apFibrocytes
Genes (42): A2M, ABCA8, AKR1B1, APCDD1, APOD, BEX3, C1R, C1S, CCN1, CFD, CLEC11A, COL1A1, COL1A2, COL6A1, COL6A2, CYGB, DCN, DKK3, FBLN1, FOXF1, GUCA1C, IGF1, LGALS1, LTBP4, LUM, MFAP4, MMP2, NR2F1, OLFML3, OSR2, PDGFRA, PITX1, PLAT, PLTP, PTGDS, PTN, RARRES2, RBP4, SERPINF1, SLC14A1, SRPX, TCF21

Column: 13046_2025_3578_MOESM4_ESM.xlsx-Table_S6-Chen22_prostate_Fib3_earlyCAF
Genes (122): A2M, ACSL4, ADAMTS4, ADM, AKAP12, APOE, AREG, ARRDC3, C11orf96, C1QTNF1, C1R, C1S, CCDC71L, CCL2, CCN1, CD40, CEBPB, CEBPD, CFH, CH25H, COL1A1, COL1A2, COL3A1, COL5A2, COL6A1, COL6A2, COL6A3, CREM, CRISPLD2, CTSC, CTSL, CXCL1, CXCL10, CXCL8, CYGB, DDIT4, DDX21, DUSP1, DUSP5, EGR1, EIF4A1, ELOC, EMILIN1, EMP1, EMP3, F3, FBLN1, FGF7, FST, G0S2, GDF15, GEM, ICAM1, IER3, IL11, IL32, IL33R, IL6, INHBA, KDM6B, LIF, LTBP4, LUM, MCL1, MFAP4, MMP2, MT1A, MT1E, MT2A, NCOA7, NFKB1, NNMT, NR4A1, NR4A2, NRG1, PCOLCE, PDPN, PHLDA1, PLAT, PLAU, PLAUR, PLTP, PRDM1, PTGDS, PTGES, PTGS2, PTN, PTPN1, PTX3, RARRES1, RARRES2, RDH10, RGS16, RND3, RNF24, SELENOM, SERPINE1, SERPINF1, SMOX, SOCS3, SOD2, SPSB1, STC1, TCIM, TFPI, TFPI2, TGFBI, THBS1, TIMP1, TMEM158, TNC, TNFAIP2, TNFAIP3, TNFAIP6, TNFRSF11B, TNFRSF12A, TOP1, TRIB1, TRPA1, TSLP, VASN, VCAM1

Column: 13046_2025_3578_MOESM4_ESM.xlsx-Table_S6-Chen22_prostate_SM1
Genes (93): ACTA2, ACTB, ACTC1, ACTG2, ACTN1, ALDOA, ATP5F1C, ATP5F1E, ATP5MC2, ATP5ME, ATP5MG, ATP5MJ, ATP5MK, ATP5PD, ATP5PF, CALD1, CAV1, CAVIN1, CAVIN2, CCL2, CCN2, CFL2, CLIC4, CNN1, COL4A1, COL4A2, COX7A1, CRYAB, CSRP1, DES, DSTN, ELOB, ENAH, ERRFI1, FHL1, FILIP1, FLNA, FLNC, FN1, HOPX, HSPB1, HSPB6, HSPB8, ILK, ITGA5, ITGB1, KANK2, LMOD1, LPP, MAP1B, MSRB3, MYH11, MYL6, MYL9, MYLK, NEXN, NIBAN1, PALLD, PCP4, PDLIM3, PDLIM7, PGM5, PKIG, PLN, PPP1R12A, PPP1R12B, PPP1R14A, PRSS23, PTGS1, RAB23, RAP1A, RARRES2, RBPMS, RRAD, S100A13, SBSPON, SCRG1, SELENOM, SELENOW, SLMAP, SMTN, SORBS1, SORBS2, SVIL, SYNM, SYNPO2, TAGLN, TGFB1I1, THBS1, TNS1, TPM1, TPM2, VCL

Column: 13046_2025_3578_MOESM4_ESM.xlsx-Table_S6-Chen22_prostate_SM2
Genes (15): AGR2, AMD1, CLDN3, CLDN4, ELF3, GADD45G, GDF15, GLO1, ID1, SERPINB11, SLC4A4, TFF1, TGM4, TRPM8, TSPAN8

Column: 13046_2025_3578_MOESM4_ESM.xlsx-Table_S6-Chen22_prostate_SM3
Genes (55): ADAMTS4, APOE, AXL, BGN, C11orf96, CALD1, CAMK2N1, CAVIN3, CCL19, CCL2, CCL21, CCL8, CEBPD, COL18A1, COX4I2, COXFA4L2, CRISPLD2, ECRG4, EPAS1, EPS8, FRZB, FXYD1, GEM, GJA4, GPC3, GPM6B, GPX3, HES4, HIGD1B, ID3, IFITM2, IGFBP2, IGFBP5, IGFBP6, IGFBP7, ISYNA1, JUNB, LGI4, LHFPL6, MFGE8, MT1A, MYC, NOTCH3, NR2F1, NR2F2, PDGFRB, PTP4A3, RGS16, RGS5, SELENOM, SEPTIN7, STEAP4, TIMP3, TINAGL1, TPPP3

Column: 13046_2025_3578_MOESM4_ESM.xlsx-Table_S6-Liu_PRAD_CAF_prognosis
Genes (46): AEBP1, ALDH1A1, ASPN, BGN, C1R, CDH11, COL18A1, COL1A1, COL1A2, COL3A1, COL4A2, COL5A1, COL8A1, CTHRC1, CTSK, DIO2, ELN, FBLN5, FN1, GAS6, GGT5, HTRA1, IGFBP7, ISLR, MFAP2, MFAP4, MFGE8, MGP, MOXD1, MXRA8, OAF, PAGE4, PDGFRB, PKIG, PRELP, RASD1, RCN3, SERPINE2, SFRP2, SFRP4, SPARC, SULF1, THY1, TIMP2, VCAN, VIM

Column: 13046_2025_3578_MOESM4_ESM.xlsx-Table_S6-Liu_PRAD_CAF_negprognosis
Genes (5): AEBP1, ALDH1A1, ASPN, BGN, COL1A1

Column: 13046_2025_3578_MOESM4_ESM.xlsx-Table_S6-Liu_PRAD_myCAF
Genes (63): ACTA2, ALYREF, ANTXR1, BGN, CALD1, CCN2, CD81, CDK2AP1, CNN3, COL12A1, COL16A1, COL18A1, COL1A1, COL1A2, COL3A1, COL4A1, COL4A2, COL5A1, COL8A1, CSRP1, CTHRC1, CTSC, ENC1, FAM20C, FAP, FHL3, FILIP1L, FLNA, FN1, GXYLT2, HOPX, IGFBP7, ITGA1, ITGB1, ITGBL1, MXRA7, MYH11, MYH9, MYL6, MYL9, MYLK, NOTCH3, NPTN, PABPN1, PALLD, PDGFRB, PDLIM3, PMEPA1, PPP1R14B, RAMP1, SERPINE1, SPARC, TAGLN, TGFB1, THBS2, THBS4, TIMP1, TNFRSF12A, TPM1, TPM2, TPM4, UACA, VCAN

Column: 13046_2025_3578_MOESM4_ESM.xlsx-Table_S6-Liu_PRAD_iCAF
Genes (172): ADD3, ADIRF, ADM, AK3, AKR1C1, AKR7A2, ALDH1A1, ALDH1A2, ALDH1A3, ALDH2, ANXA2, ANXA4, ARL6IP5, ATP5MJ, BDH2, BLVRB, C1S, C1orf21, C7, CCDC80, CD59, CES1, CETN2, CFD, CFH, CHRDL1, CIRBP, CLU, COCH, COL14A1, CPQ, CPVL, CRISPLD2, CRYAB, CST3, CTSF, CTSH, CTSK, CXCL12, CYB5R3, DCN, DGUOK, DKK3, DPT, EFEMP1, EIF4A2, EMP3, EPHX1, FABP5, FAIM2, FBLN1, FBLN2, FBXO17, FCGRT, FGF7, FKBP9, FOXF1, FTL, FXYD6, GABARAPL2, GADD45G, GAS6, GLT8D2, GLUL, GPM6B, GPNMB, GPX3, GSN, GSTM3, GSTM5, GYPC, HACD3, HSD11B1, HSPB6, ID1, ID2, ID3, IFI35, IGF1, IGFBP6, INMT, IP6K2, ISL1, ITM2B, KLF4, LAPTM4A, LDHB, LGALS3, LGALS3BP, LRPAP1, LY6E, MAMDC2, MATN2, MDK, MGST1, MITF, MMP2, MMP23B, MT-ND4, MYL6B, NBL1, NDNF, NDUFS4, NPC2, OAT, OGN, OLFML1, OMD, PAGE4, PARVB, PCOLCE2, PEBP1, PGF, PGRMC1, PID1, PIGT, PLAC9, PLBD1, PLD3, PLPP3, PLTP, PODN, PRCP, PRNP, PRRX1, PRSS23, PSAP, PTN, QSOX1, RAI2, RARRES2, RGS2, RHOBTB3, RILPL2, RNASE4, RORB, RPA2, RPRM, S100A4, SCPEP1, SDHD, SEC62, SELENOP, SERPINF1, SERPING1, SFRP1, SH3BGRL, SH3BP5, SLC22A17, SMIM26, SMOC1, SMPDL3A, SNAI2, SOCS2, SOD3, SPARCL1, SPART, SPOCK3, SRD5A2, SRPX, ST13, TCEAL7, TCEAL8, TCF21, TCN2, TMCO1, TMEM100, TMEM45A, TSPAN3, UBB, VAMP5, ZFYVE21

Column: 13046_2025_3578_MOESM4_ESM.xlsx-Table_S6-Liu_PRAD_apCAF
Genes (68): AGR2, AMACR, ATP5MC2, BCAM, CD24, CD69, CD74, CLDN3, CLDN7, CLSTN2, COL9A2, DDIT4, DNAJB1, EEF1G, EEF2, ELF3, EPCAM, ERG, F3, FBP1, FOLH1, HLA-DRA, HLA-DRB1, HOXB13, HPN, HSPA1A, HSPA1B, HSPA6, HSPA8, HSPE1, IFI30, IL7R, JPT1, KLK11, KLK2, KLK3, KLK4, KRT18, KRT8, LRRC26, MARCKSL1, MLPH, MT-CO1, MT-CO2, MT-ND3, NACA, NPY, OCIAD2, OR51E1, PPDPF, PPFIA2, PRAC1, PRSS8, RACK1, SFN, SLC45A3, SMIM22, SPDEF, SRGN, SYNGR2, SYTL1, TACSTD2, TMC5, TPD52, TRPM4, TSPAN13, TSTD1, VAMP8

Column: 13046_2025_3578_MOESM4_ESM.xlsx-Table_S8-Unnamed_0
Genes (550): ABCA1, ABCC3, ABCC4, ABHD16A, ABHD5, ABRACL, ACACB, ACSS2, ACVR1B, ACVRL1, ADAMTS19, ADAMTS5, ADM, AGTRAP, AK3, AKR1B1, AKR1C4, ALDH1A1, ALDH1A3, ALG6, ALPK1, ANGPTL2, ANKRD29, ANO10, ANTXR1, ANTXR2, ANXA3, ANXA5, APMAP, APOBEC3G, APOD, APP, APRT, AQP11, ARHGAP28, ARHGEF3, ARL4A, ARPC1B, ARSA, ASAP3, ASS1, ATP6V1A, ATP8B4, AVPI1, B4GALT4, BAG2, BASP1, BCL2L13, BCL6, BDKRB1, BDKRB2, BMP4, BNC2, BOC, BRIX1, BSDC1, BTN3A3, C14orf132, C1QTNF1, C1R, C1RL, C1S, C4orf36, C6orf89, CAMK2N1, CARHSP1, CASK, CASP1, CASP4, CCDC14, CD46, CD99L2, CDC42EP2, CDC42EP4, CDIPT, CDK20, CDRT4, CEBPB, CEBPD, CES2, CFD, CFH, CHPT1, CIBAR1, CLCN7, CLDN11, CLDN23, CLIP4, CLMP, CLN5, CMBL, CMYA5, CNIH1, CNTN3, COL15A1, COL6A3, CPXM1, CPZ, CROT, CRY2, CSDC2, CSMD2, CTNS, CTSA, CTSB, CTSD, CTSH, CTSL, CYB561, CYB5A, CYP27A1, DCN, DDIT4L, DDOST, DDX60, DENND10, DENND2A, DHRS3, DHX58, DIO2, DNASE2, DPP4, DPP7, DRAM1, DUSP5, EDEM2, EFEMP2, ELOVL5, EMC3, EOGT, EPAS1, EPB41L5, EPHA4, EPHX1, EPHX4, ERMP1, ETFB, EVA1C, FAH, FAM117B, FAM167A, FAM20A, FAM20C, FAM89A, FBLN1, FBLN5, FBN2, FBXO6, FCGRT, FGF2, FGF7, FGGY, FLRT3, FMNL2, FOXF1, FTH1, FUT8, FYCO1, GABARAPL1, GALM, GAS6, GASK1B, GATA2, GBA1, GBP2, GCH1, GCLC, GCLM, GDE1, GDF15, GDPD5, GJA1, GK, GLB1, GLCE, GLMP, GLRX, GMPR, GNPDA1, GPC6, GPR137B, GPRC5A, GPX4, GRAMD4, GRINA, GSAP, GSE1, GSR, GTF2IRD1, GULP1, H2AC18, H2AC19, H2BC12, HEBP1, HEG1, HELZ2, HERC6, HEXB, HHEX, HIBADH, HLA-E, HOXA13, HS1BP3, HSD17B6, HSPA2, HTR2B, ICAM1, IDNK, IFI35, IFI6, IFIH1, IFIT1, IFIT3, IFITM1, IGFBP3, IGFBP6, IL18BP, IL32, IL6ST, IMPA2, IQCK, ISCU, ISOC1, ITGA2, JADE2, JDP2, JUP, KANSL3, KCNJ2, KCNT2, KDM2A, KDSR, KITLG, KLHL21, KLHL24, KLHL5, LACTB, LACTB2, LAMA2, LAMA3, LAMA4, LAMB1, LAPTM4A, LAYN, LDAF1, LGALS3, LGALS3BP, LHFPL2, LIMCH1, LIPA, LITAF, LMO4, LPAR6, LPCAT3, LPIN1, LRCH2, LRPAP1, LRRC8D, LRRK1, LTBP3, LTBP4, LTBR, LUM, LXN, LY6E, MAN1A1, MAN1C1, MANSC1, MAPK10, MAPK12, MAPRE3, MASP1, MBNL2, MDK, ME1, MECOM, MFSD1, MFSD6, MGST1, MITF, MKX, MMD, MME, MOSPD1, MOXD1, MPPE1, MPZL1, MRC2, MRGPRF, MTA3, MX1, MYO6, NABP1, NAGPA, NAMPT, NARS2, NBEA, NBL1, NCK1, NEK6, NEU1, NFE2L2, NFE2L3, NFKBIA, NINJ1, NIPA1, NR2F1, NRIP1, NT5DC1, NUCB2, NUDT7, NUMA1, NXN, OCIAD2, ODAD2, OSBPL10, OSBPL3, OSGIN2, OTULINL, P2RX4, PAMR1, PANX1, PAPSS2, PARP12, PARP14, PARP9, PCNX1, PCOLCE, PDE4D, PDE5A, PDE7B, PDE8B, PDGFD, PDPN, PERP, PICALM, PIK3IP1, PIM1, PITX1, PKN2, PLAAT4, PLD3, PLEKHA5, PLEKHA6, PLEKHH2, PLPP6, PLTP, PLXNB1, PMP22, PODN, PPARG, PPP3CA, PRDX6, PREB, PRICKLE1, PRICKLE2, PRKAG1, PRKCI, PRNP, PRR5, PRRG1, PRRT3, PSD3, PSG1, PSG4, PSG5, PSG6, PSMB10, PTDSS1, PTGDS, PTGER2, PTGES, PTPRK, PTPRU, QPRT, RAB13, RAB29, RAB8B, RALGDS, RARRES1, RARRES2, RARS2, RASL11A, RASSF2, RBM43, RBMS1, RBP1, RBPJ, RDH10, RERE, RETSAT, RGCC, RGS10, RGS2, RHBDD2, RHOBTB3, RND2, RND3, RNF207, RNF24, ROBO1, RTP4, RXRA, S1PR1, S1PR3, SAT1, SC5D, SCARB1, SCPEP1, SDF4, SELENOM, SELENOP, SEMA3B, SEMA4B, SERPINF1, SETDB2, SFRP1, SGCD, SGSH, SHISA5, SIL1, SLC11A2, SLC15A3, SLC16A2, SLC18B1, SLC25A28, SLC25A29, SLC25A36, SLC27A6, SLC2A10, SLC2A12, SLC31A1, SLC35C1, SLC38A1, SLC38A2, SLC39A11, SLC39A6, SLC39A8, SLC40A1, SLC44A3, SLC9A7, SLC9A9, SLIT2, SMAD3, SMAD6, SMIM3, SMPD1, SMPDL3A, SMYD4, SNCA, SNCAIP, SOD2, SOX4, SPATA18, SPIDR, SPON2, SPR, SQSTM1, SREBF1, SRGAP1, SRSF5, ST3GAL1, ST3GAL5, STARD5, STAT2, STAT3, STAT5A, STIM2, STK38, STOM, STRADB, SULF2, SUSD6, SVEP1, SYNGR1, SYPL2, TAPBPL, TBL1X, TCF21, TERF1, TGFBR2, TGFBR3, TGM2, TKT, TLN2, TM7SF3, TMBIM1, TMED4, TMEM106B, TMEM116, TMEM135, TMEM140, TMEM144, TMEM154, TMEM158, TMEM176A, TMEM176B, TMEM205, TMEM51, TMEM60, TMEM9B, TMOD1, TMT1A, TMTC1, TMX1, TMX4, TNFRSF14, TNFRSF21, TNPO1, TOR3A, TP53, TPBG, TPP1, TPST1, TRAM1, TRANK1, TRIM2, TRIM25, TST, TTC39C, TWIST2, TXNRD1, TYRO3, UBE2L6, USP53, VAMP5, VAT1, VCAM1, VSIR, VTN, WARS1, WDR70, WDR81, WFS1, WLS, WNT2, WNT5A, XAF1, XRN2, YIPF1, ZBTB20, ZCCHC24, ZCCHC9, ZDHHC14, ZEB1, ZFP36L2, ZFYVE21, ZMYM6, ZNF365, ZNF521

Column: 13046_2025_3578_MOESM4_ESM.xlsx-Table_S10-C1
Genes (25): ACTA2, ACTB, ACTG2, CALD1, CMBL, CNN1, DES, DSTN, GADD45B, GJA4, GNG2, ID4, LPP, LXN, MT1M, MT1X, MYH11, MYL9, MYLK, PCP4, PTGER2, SFRP1, TAGLN, TPM1, TPM2

Column: 13046_2025_3578_MOESM4_ESM.xlsx-Table_S10-C2
Genes (25): ACTA2, ACTC1, ACTG2, ALDH1A1, CNN1, CSRP1, DES, DHRS3, FLNA, FN1, LAMA4, MYH11, MYL9, MYLK, PALLD, PCP4, PPP1R14A, RGS2, S1PR3, SELENOM, SYNM, SYNPO2, TAGLN, TPM1, TPM2

Column: 13046_2025_3578_MOESM4_ESM.xlsx-Table_S10-C3
Genes (5): CD163L1, FOXS1, HEYL, LZTS1, SEPTIN5

Column: 13046_2025_3578_MOESM4_ESM.xlsx-Table_S11-Gene
Genes (36): A2M, ACTG2, ALDH1A1, ANKRD1, APOD, AR, BAMBI, CCDC102B, CCN1, CCN2, CES1, CFD, COMP, CXCL12, CXCL8, FAP, FGF1, HGF, HMOX1, IGFBP3, IL1B, IL6, ITGA11, LMCD1, LOX, MCAM, NOX4, PDGFRA, PDPN, SERPINE1, SMN1, TBP, TGFBR1, TGFBR3, WNT2, YAP1

Column: 13046_2025_3578_MOESM4_ESM.xlsx-Table_S12-Unnamed_0
Genes (14): A2M, ALDH1A1, AR, CES1, FAP, FGF1, GAPDH, ITGA11, LDHA, MAP1LC3B, PAGE4, TGFBR1, TGFBR3, YAP1
